Paper: PMC5800817
Source: Rummagene, which extracts columns of genes from supplementary tables. Genes are given as human symbols even where the study used another organism, and not in the table's order.

Column: JCB_201709069.nxml--Gene_protein
Caption: that robustly associate with AD risk (Lambert et al., 2013; Karch et al., 2014; **Table 1**)  Microglial roles for AD risk genes identified in genome-wide associationsLipid transportAPOECLU/apoJTransmembrane proteinsSORL1ABCA7TREM2CD33MS4A6ACR1EPHA1HLA-DRB1/5IL1RAPMembrane and cytoskeletal dynamicsINPP5D/SHIP1PLCG2CD2APBIN1RIN3-SLC24A4PICALMPTK2B/Pyk2CASS4ABI3FERMT2Transcription factorsSPI1/PU.1MEF2COtherZCWPW1NME8
Genes (23): ABCA7 ABI3 APOE BIN1 CASS4 CD2AP CD33 CLU CR1 EPHA1 FERMT2 IL1RAP INPP5D MEF2C MS4A6A NME8 PICALM PLCG2 PTK2B SORL1 SPI1 TREM2 ZCWPW1
